Gene lists read by software from the paper's tables and supplementary files (Rummagene). Names were converted to human gene symbols, whatever the organism studied; row order is not kept.

Genes (105): AHRR ARNT ASCL2 BARX2 BCL3 BHLHE40 BMI1 BRCA1 BRD4 BTAF1 CASP8AP2 CBFB CDK7 CDK8 CDK9 CNOT3 CREB1 DNMT1 E2F1 E2F7 EGR1 ELF1 ELL2 EP300 ERG ETS1 EZH1 FOS FOXA2 FOXG1 FOXP1 GABPA GMEB2 GTF3A GTF3C2 HDAC2 HES1 HES5 HES7 HIF1A IRF1 IRF3 IRF5 JUND KAT5 KLF1 KMT2A LYL1 MAFB MAX MAZ MXI1 MYB MYC MZF1 NCOR1 NCOR2 NFYA NFYB NR2C2 NRF1 OGT PCGF2 PHF8 POLR2A POU2F1 POU5F1 PPARGC1A PRKDC RELA REST RUNX1 RXRA SIN3A SMAD1 SMARCA4 SP1 SP2 SP4 SPI1 SRC SREBF2 SRF SUMO2 TAF1 TAF3 TBL1XR1 TBP TCFL5 TF TFAP2A TFAP2B TFAP2D TRIM28 USF1 USF2 VEZF1 YY1 ZBTB33 ZBTB7A ZFX ZNF143 ZNF384 ZNF711 ZNF92
Column: LABT_A_2430383_SM0895.xlsx-Supplementary_Tables_S3-Supplementary_Table_3_Prediction_of_ACSL3_core_promoter_regulatory_sites_in_Animal_TFDB_3_0

Paper: PMC12674432
